Source: Rummagene, which extracts columns of genes from supplementary tables. Genes are given as human symbols even where the study used another organism, and not in the table's order.

Genes (10): SYT5, CANX, GAPDH, SYT1, CLGN, CALR, SYT9, RTP1, GFY, ACTB
Column: jneuro-45-e0454252025.nxml-Table_3-gene_symbol

Paper: PMC12677133
